Paper: PMC8225904
Gene lists read by software from the paper's tables and supplementary files (Rummagene). Names were converted to human gene symbols, whatever the organism studied; row order is not kept.

Column: 41598_2021_Article_92338.nxml--Fraction_number
Caption: Once a sensitive method was established to quantify the E2**6**  Charge variant and % E262K distribution in CEX fractions during mAb X purificationCEX loadF1F2F3F4F5F6F7F8F9F10F11CEX pool (F3 to F8)Drug substance
Genes (9): F10, F7, F11, F9, F8, F2, F3, ATP5PF, F5
